Source: Rummagene, which extracts columns of genes from supplementary tables. Genes are given as human symbols even where the study used another organism, and not in the table's order.

Genes (29): XRCC3, PTEN, HRAS, CDK4, MC1R, STK11, MITF, MAP2K2, GNA11, TRRAP, BRAF, PDGFRB, NRAS, ERBB4, EPHA2, BAP1, TP53, MAP2K1, MDM2, DCC, AKT3, GRIN2A, GNAQ, CDKN2A, GRM3, TYR, KIT, ZNF831, TERT
Column: mmc2.xlsx-Suppl_Table_1-Supplementary_Table_1_List_of_melanoma_genes_selected; mmc2.xlsx-Suppl_Table_3-Supplementary_Table_3_Burden_analysis_for_the_different_types_of_variants_per_gene_in_the_NeuroX_and_exome_Parkinson_s_disease_case-control_cohorts
Caption: Supplementary Tables 1–8

Genes (28): MC1R, ERBB4, TP53, AKT3, GNAQ, MITF, DCC, NRAS, PDGFRB, ZNF831, TRRAP, PTEN, GNA11, GRIN2A, GRM3, HRAS, CDK4, TYR, TERT, CDKN2A, STK11, EPHA2, BAP1, XRCC3, BRAF, MAP2K1, MAP2K2, KIT
Column: mmc2.xlsx-Suppl_Table_2-Supplementary_Table_2_Coverage_per_exon_per_gene_per_capture_method
Caption: Supplementary Tables 1–8

Genes (22): TP53, MITF, ZNF831, MC1R, DCC, KIT, PTEN, TYR, TERT, STK11, PDGFRB, CDK4, CDKN2A, ERBB4, XRCC3, BAP1, GRM3, EPHA2, MDM2, TRRAP, MAP2K2, GRIN2A
Column: mmc2.xlsx-Suppl_Table_4-Supplementary_Table_4_Case-control_comparison_of_variants_within_the_selected_genes_in_the_Parkinson_s_disease_NeuroX_cohort
Caption: Supplementary Tables 1–8

Genes (26): MAP2K2, MITF, GRIN2A, TRRAP, AKT3, KIT, GNA11, MC1R, BAP1, BRAF, STK11, HRAS, TP53, PDGFRB, ERBB4, TYR, DCC, GRM3, EPHA2, MAP2K1, CDK4, ZNF831, CDKN2A, PTEN, XRCC3, NRAS
Column: mmc2.xlsx-Suppl_Table_5-Supplementary_Table_5_Case-control_comparison_of_variants_within_the_selected_genes_in_the_Parkinson_s_disease_exome_cohort
Caption: Supplementary Tables 1–8

Genes (16): MC1R, CDK4, PDGFRB, TP53, ERBB4, KIT, TRRAP, BAP1, CDKN2A, XRCC3, MITF, DCC, EPHA2, TYR, GRM3, GRIN2A
Column: mmc2.xlsx-Suppl_Table_6-Supplementary_Table_6_Meta-analysis_of_variants_within_the_selected_genes_that_were_observed_in_both_the_Parkinson_s_disease_NeuroX_and_exome_cohorts
Caption: Supplementary Tables 1–8

Paper: PMC5096891
